Paper: PMC12688168
Gene lists read by software from the paper's tables and supplementary files (Rummagene). Names were converted to human gene symbols, whatever the organism studied; row order is not kept.

Column: MOL2-19-3665-s004.xlsx-Sheet1-Gene_name
Genes (11): KLF6, FOSB, FOS, JUN, SLC2A3, DUSP1, ZFP36, ACTG2, EGR1, CCN1, DST

Column: MOL2-19-3665-s005.xlsx-METABRIC-Correlated_Gene
Genes (34): NR4A1, BTG2, FCER1A, ZFP36, RGS1, CAV1, CAVIN2, PLAC9, PLPP1, CXCL12, SGK1, GNG11, OGN, EGR2, RASD1, HBEGF, FOSB, JUN, CH25H, KLF4, SPARCL1, SPRY1, GEM, RGS2, DCN, EGR1, PTGS2, IL6, ATF3, CCN1, LHFPL6, DUSP1, JUNB, HBB

Column: MOL2-19-3665-s005.xlsx-TCGA-Correlated_Gene
Genes (46): PDE2A, BTG2, KLF2, JUNB, EGR3, LRRN4CL, FOSB, ABCA8, ACKR1, CAVIN2, MYCT1, CH25H, CSRNP1, ZFP36, IER2, CXCL2, PPP1R15A, TNXB, GEM, ADCY4, MFAP4, SPRY1, CCN1, MEOX2, CCL14, EGR1, PTGS2, EGR2, IL6, SOX17, SERPINE1, JUN, HBEGF, EBF3, PLAC9, NR4A1, DIPK2B, ATF3, LRRC70, SOCS3, S1PR1, LHFPL6, FXYD1, DUSP1, ARHGEF15, RASD1

Column: MOL2-19-3665-s001.xlsx-Sheet1-main_pattern_P3_50_of_patients
Genes (41): ADAMTS14, IRF9, BLM, B4GALNT4, POLQ, CELSR3, SLC12A8, UNC5B, CXCL10, NAT1, BUB1, TPX2, BCL9, METTL18, NUSAP1, IFI6, ZG16B, PLK4, GINS2, MMP11, HPN, PTK6, ZWINT, TONSL, MST1R, SIX4, SALL4, RAB25, CAPN13, TK1, EPHA10, CBX4, SLC22A15, COL10A1, COL11A1, CPNE7, CYFIP2, DNA2, DNAH14, PRRT3, FANCA

Column: MOL2-19-3665-s001.xlsx-Sheet1-main_pattern_P4_50_of_patients
Genes (129): SFRP1, SCGB1D2, ATOH8, HSPB6, HLF, MYLK, MYH11, DENND2A, STOX2, GRAMD2B, KLHL13, TCF7L1, HOXD9, NDRG2, PRNP, PDE1C, PPP1R14A, CFD, ADGRD2, SORBS1, IL17RD, PTGIS, MMRN2, CCL28, ADH1B, SHANK3, NTRK3, DSC3, KRT14, GABRP, SYNM, PDE2A, GPC3, OXTR, TCF7L2, SLIT3, HSPB2, CSRP1, DMD, EPHA2, PROS1, SRPX, SPTBN1, PLIN4, PTGFR, LONRF1, GPAM, FMO2, CD36, HPSE2, TNXB, LAMB3, ANGPTL4, SASH1, AK5, PPP1R12B, IFFO2, SAA1, TNS1, ACTG2, BTNL9, CHRDL1, KRT15, CALB2, GABRE, CRYAB, STAC2, PDGFA, NCALD, TMT1A, KRT16, CRIM1, COL17A1, KLF5, RHOJ, PDLIM3, TRIM29, DPYSL2, CAV1, FABP4, CLDN5, S100B, ITIH5, DHRS3, MATN2, MUCL1, CX3CL1, KLK5, LAMC2, PPP1R1A, DAAM2, SCARA5, MCAM, AQP1, SORBS2, LIFR, KLHL29, GPD1, MOCS1, PIGR, KRT5, FAT2, PGM5, SYNPO2, CACHD1, SH3D19, HIF3A, DST, LMOD1, PID1, EGFLAM, CORO2B, ABCA10, ABLIM1, LYVE1, VEGFD, ECRG4, NPR1, DIPK2B, PROM1, NOVA1, MT1X, DENND2C, LGI4, PPL, ARID5A, SYT8, COX7A1, MAMDC2

Column: MOL2-19-3665-s001.xlsx-Sheet1-main_pattern_P3_P7_50_of_patients
Genes (12): POSTN, NLN, AGR2, COX6C, HOXC13, FN1, SQLE, TMEM132A, VCAN, MATN3, GPR160, CCN4

Column: MOL2-19-3665-s001.xlsx-Sheet1-main_pattern_P4_P8_50_of_patients
Genes (7): ABCA5, FLT4, HAS3, PEAR1, ENTREP1, RIC3, PNPLA7

Column: MOL2-19-3665-s003.xlsx-all_patients-Gene; MOL2-19-3665-s003.xlsx-all_patients-Gene_name
Genes (244): CAVIN2, RBMS1, TRABD2B, KIF24, CTSG, TIPE3, SH3D19, PCDH18, AURKB, TBX5, ADAM33, STMN1, UST, PELI1, CYP7B1, CSF1, COL15A1, ISLR, FEN1, PIP5K1A, MET, SMOC2, SCN7A, ZNF311, GGTA1, C11orf96, CDKN1C, FAM107A, ABI3BP, SAPCD2, FAM117A, NAB1, BHLHE41, MAP3K6, ANKRD29, GSTP1, N4BP2L1, PDGFRB, WTIP, FGD5, COL6A2, CENPF, IFI16, FLRT2, CRISPLD2, MCM2, ANKDD1A, COL9A3, NSD2, MCM4, ADAMTS9, PLAC9, AURKA, STUM, PAMR1, ANLN, COL6A1, CAVIN1, ACSS3, CMA1, CNNM4, MATN2, ARMCX4, CACNG4, ACOX2, IGSF10, MEIS1, PKDCC, APOD, GPM6B, FZD8, DCAF7, POU6F1, TCF4, PTN, FOXK2, CLIP4, CACHD1, PCBP4, ABCA9, MME, ADD3, FBLN2, TPO, RAB7B, HYLS1, CLIP3, GABARAPL1, RMI1, ARHGEF40, FANCF, GPRASP1, MOB3B, RUNX1T1, SLC26A6, TGFBR3, RGMA, FAIM2, FOXP2, JUND, HCN3, COL16A1, MTUS1, AOC3, TPX2, FXYD6, SLC22A17, MCM10, DEPDC1, UBE2T, PTGDS, PUS1, SMIM10, C1R, LPL, NOP53, HYCC1, C3, H2AZ1, ZYX, SACK1D, PBK, SYNE3, FMO3, TGFB1I1, NCAPG2, ZEB2, NDRG2, E2F2, GGT5, GYPC, IRS2, LRCH2, INAFM1, RHEX, FKBP4, EFEMP2, TMEM220, EVA1C, MT1X, ATAD2, ZBTB1, ABCA8, SAMD4A, HELZ2, LRP1, FGL2, RAB3IL1, NFATC2, TTC28, CSRNP1, SCARA5, PREX2, DFFB, PLAGL2, SRF, NUSAP1, KIF18B, NCOA1, FAM180A, PCOLCE, FREM1, RND3, C14orf132, NGFR, CMTM7, COPZ2, NUP210, CFH, DEPDC1B, TBX2, PTH2R, FANCA, SACK1H, FAS, NFIB, MYBL2, MAPK13, TDRD5, HIC1, CX3CL1, PDZRN3, MXRA8, FABP4, LAMB1, RAI2, YBX3, ARHGAP23, TONSL, MYLK, STARD8, FLNC, MAN1C1, TSHZ3, GINS1, ALDH1A3, PLEKHH2, IGF1, FERMT2, TBX18, ABCA10, A4GALT, KIT, KCTD21, NCAPH, CAVIN3, RBCK1, OLFML3, OLFM1, PDE1A, GLT8D2, MBTD1, NCAPG, GPRC5B, GAS7, AQP7, PRC1, IL33, ABCA6, LRATD2, PPP1R26, KIF13A, TNFRSF11A, HEATR6, SPRY2, CEP85, FYN, TOP2A, ITM2A, SPAG5, FBLN1, NCK2, PARD3, CDK1, MAPRE2, PPP1R14B, KNTC1, PNPT1, VWA5A, VEGFA, ARHGAP6, MARK1, LYSET, CDC6

Column: MOL2-19-3665-s003.xlsx-HR_patients-Gene; MOL2-19-3665-s003.xlsx-HR_patients-Gene_name
Genes (116): PTN, GPM6B, GSTP1, MOB3B, NR3C2, ATAD2, FKBP4, CTSG, RPL21, SACK1H, ARHGAP6, NSD2, PNPT1, NGFR, MBTD1, CMTM7, YBX3, PRC1, FLNC, RNFT2, IRS2, ZBTB1, PELI1, RND3, CMTM4, ABCA10, FANCF, IGSF10, MET, RAB7B, SAA1, SMIM10, SH3D19, COL6A2, ABCA6, CYP7B1, EVA1C, TBX18, TNFRSF11A, TSHZ3, ADAMTS9, IL34, ASIC3, STUM, TMEM220, FMO3, WTIP, VWA5A, ARHGAP23, KIT, ALDH1A3, FOXP2, TRABD2B, CSGALNACT1, TLE4, C1R, ANLN, NPNT, FGD5, LAMB1, SPAG5, KCTD21, NCOA1, CAV2, GPRC5B, CD36, FABP4, NOP53, PLAC9, TDRD5, PAMR1, LRATD2, AASS, CACHD1, RHOBTB2, NRP1, HIC1, MAP3K6, NAB1, CLIP4, ZYX, CARD10, UST, HYCC1, GYPC, ACSS3, SAMD4A, COL6A1, PIK3R1, PARD3, DCAF7, HYLS1, KIF13A, HEATR6, COL9A3, ANKRD29, IGF1, KIF24, MME, CAVIN2, SLC22A17, RBM7, SRF, KIF18B, LPL, NCK2, OLFML3, AQP7, A4GALT, FOXK2, MAN1C1, UBE2T, FAM107A, ADAM33, NDRG2, GGTA1
